Gene lists read by software from the paper's tables and supplementary files (Rummagene). Names were converted to human gene symbols, whatever the organism studied; row order is not kept.

Genes (12): APOC3, FABP1, GCKR, HSD17B13, IRS1, LPIN1, MTTP, NCAN, PNPLA3, PPARA, TCF7L2, TM6SF2
Column: DM2020-8822859.nxml--Pathway
Caption: associated with susceptibility to NAFLD and also to modulate fibrosis progression in NAFLD [33]. **Table 1**  Candidate genes and variant associated with NAFLD: function and phenotypeLipid metabolismPPARγLPIN1NCANRETNCholesterol biogenesisSREBPF 2Fatty acid uptake and transportAPOC3FABP1MTTPOxidative stressPNPLA3TM6SF2GCKRHSD17B13Insulin resistanceIRS1PPARγ C1αTCF7L2

Paper: PMC7593715
